Paper: PMC11443216
Gene lists read by software from the paper's tables and supplementary files (Rummagene). Names were converted to human gene symbols, whatever the organism studied; row order is not kept.

Column: can-23-3257_supplementary_table_1_suppst1.xlsx-Sheet1-Supplementary_Table_1_qPCR_primer_list
Genes (13): CXCL9 CXCL11 CCL22 CCL4 CXCL17 CCL17 CCL28 CXCL14 CCL3 CCL2 CXCL10 CCL25 CCL5
